Paper: PMC7021003 (part 1 of 2)
Gene lists read by software from the paper's tables and supplementary files (Rummagene). Names were converted to human gene symbols, whatever the organism studied; row order is not kept.

Column: NIHMS1547395-supplement-4.xlsx-lineage_specific_genesets_csv-AEC2_ME18p5_GENES_LG_LUNGGENS
Caption: 1; complete MSK-IMPACT results including oncogenic mutations in the investigational panel are detailed in **Supplementary Table 3**
Genes (358): MVB12A, SOAT1, TCEAL9, MLPH, UNC13B, TMEM243, MYO5C, GDE1, CAT, TMEM171, ELF5, TAOK3, PPP1R9A, HK2, FABP5, ST6GALNAC2, MLX, EIF4H, LRRK2, TRABD, SEC14L4, MTCH2, CD164L2, EMB, TINAG, TRPV6, MOB3B, BPNT1, EIF3B, AIF1L, TXNRD3, HPN, FAM110C, SYNGR1, SCGB1C1, RAB27A, IRX1, SLC15A2, NECTIN1, ABCD3, ANK3, GGT5, NPC2, RAB9A, OCIAD2, FGF9, RTKN, APOC1, SPRY2, ACOXL, ETV5, GALC, CTHRC1, SLCO4C1, ID2, CECR2, TMEM41B, UAP1L1, TINF2, GADD45G, EPHA7, STARD3NL, ALAD, H2AJ, CELA1, AFG2A, MOSPD2, PATJ, SMIM13, GGCX, KCNJ15, ANAPC4, ESRP1, ARG2, PRR15L, FAM110A, AKAP7, PTP4A1, TBC1D15, MSMO1, GDPD2, ME1, OPLAH, LGI3, GCLC, SNX22, TMEM64, ZDHHC3, NUCB2, POLR1C, RBM38, GIPR, RAB27B, ATP1B1, ELOVL1, SNX5, SFTPD, NIPAL1, GJB6, EXOSC7, TMEM135, CACHD1, PREPL, GPAM, ADAM22, MATN4, PRRG3, ATP6V0A4, NKD1, FOXA1, SPINK5, TMEM164, LPCAT1, BRI3, LAMA3, IRF2BP2, DSG2, IL33, KLK13, LCN2, XIAP, CTSH, DHRS7, BSPRY, MYH7, TMPRSS4, CRB3, TFCP2L1, PFKFB2, P2RX4, ZDHHC6, MAOB, RAB15, CTNND2, PSME1, PLA2G4F, GSAP, SLC7A4, AZIN1, SCD, CLMN, ABCA3, E2F2, ARHGEF16, HMGCS1, CPM, INSIG1, SLC34A2, NAPSA, CMTM8, YIPF6, PCYT2, EPCAM, SFXN2, MYO1D, GORASP2, CTNNAL1, PDE7B, CCDC88C, SLC31A1, SLC26A9, TC2N, VPS37C, DHRS3, SFTA2, ANO6, ESRP2, NAGA, KCNK1, MINDY3, QPCT, EGFL6, PCNT, ST6GALNAC4, ST7L, HERPUD1, MITF, CCDC120, PER3, LBP, NECTIN2, MET, TFRC, FABP12, PAIP1, NPW, GLRX, GZF1, S100G, ACSL4, SLC16A1, TMEM50B, STIMATE, CCDC68, MID1IP1, MGST2, DPP4, CTSC, ACSL5, RNASE4, SCD5, DLK1, CNDP2, RBPJL, HDC, VSIG2, PON3, PCBD1, PGM2, SFTPC, FGD2, PI4K2B, TMEM141, AK1, RAB19, KCNE2, TAPBP, RAB20, RNF149, BRD7, TMEM139, MAL, SND1, CLDN7, PIWIL4, NKX2-1, ACLY, REEP6, PRKCI, TMEM102, SERPINF1, PLEKHD1, CAMKK1, CD36, ATP6V1C2, INPP4B, BLTP3B, FAM199X, OAT, GRPEL2, C6, CCNJ, CCDC57, LPIN2, MLC1, CCZ1, C1GALT1C1, ORMDL1, CFTR, ANPEP, ATP6V1B2, SLC16A7, DMTF1, IRX2, FADS1, MTHFD1, ERRFI1, HKDC1, RILP, GRK3, BHLHE41, PRNP, DENND2D, MBIP, YAE1, SGMS1, NUDT18, SPG21, ACOT7, CRAT, SNX7, RMDN2, ATP10D, ITGA9, PRADC1, SREBF1, BEX2, ALCAM, GPD1, MTHFS, ISCA1, RBM47, TSPAN12, TYW2, TSPAN11, CSF2, RAI14, SECISBP2L, YEATS4, TCN1, GNPTAB, HAGH, PTPRF, CLDN3, AVPI1, CADM1, LAMP3, TXNRD2, NADK2, MALL, PRPS2, HACD3, PLA2G1B, MUC1, LIMD2, SOX9, WDR31, SFTPB, SNX4, ARFIP1, NPC1, FGFR2, ATP8A1, CFI, SNX25, TSPAN8, PLA2G4C, MTFR1L, PFKFB4, CTSZ, RRAGD, FASN, ERLN, TLR5, CD55, PPP1R14C, PRDX3, PON1, VCPKMT, KCTD14, TTC38, TST, SHMT1, CLDN18, CYFIP2, LCMT2, PRSS8, ADORA2B, CHPT1, GSTZ1, IDE, STX19, SLC39A8, FDPS, TEX15, CST8, MPV17L2, SFTPA1, EPS8L1, TMEM245, REEP4, TMC4, SDC1, WDR91, BEX4, DRAM1, CEBPA, VNN1

Column: NIHMS1547395-supplement-4.xlsx-lineage_specific_genesets_csv-AEC1_ME18p5_GENES_LG_LUNGGENS
Caption: 1; complete MSK-IMPACT results including oncogenic mutations in the investigational panel are detailed in **Supplementary Table 3**
Genes (377): NBEAL1, MLF2, COX17, DLK2, PLB1, TPM3, PITPNM3, SCNN1A, PRICKLE3, FRAS1, CADM1, CLIC3, ANKRD12, WFDC1, FNTB, TMEM213, CRIP2, ELOVL5, ZDHHC20, SUN1, MYO5C, SAMHD1, CD164, SAMD9L, FECH, MYOF, CAVIN1, HDGF, MAGI3, PDCD10, PIP5K1A, HOPX, NECTIN3, TACC2, TMBIM1, ARID2, MMP11, ERBB3, PFKFB2, MANBAL, NDST1, NDNF, LYST, PACSIN2, WWP1, TNS1, DDC, S100A11, CGN, PCBD1, LIMCH1, CRLF3, SLC44A3, RBBP9, PDE7A, TAX1BP3, ADCY6, PPP3CA, ABHD17C, MSN, TJP1, ZDHHC3, BTG2, DAG1, PGRMC1, CDH1, SPINT1, TJAP1, PIAS1, LRPAP1, GADD45G, ETFB, ARF1, CTNND2, CNN2, ATP6V0A4, IGFBP6, TRIM16, TMOD1, ARHGAP1, FAM89B, PHACTR1, HSD17B10, CISD1, FGF1, CBFA2T2, SCD5, ARRDC1, MTHFD1, RTKN2, SINHCAF, PAQR5, S100A14, F11R, SERPINB9, EPS8L2, ARF3, SH2D4A, CLIC5, RETREG1, RALBP1, CERS2, KLF5, ELF3, TNFRSF4, ALAD, CDK2AP2, FOXN3, WLS, PDZK1IP1, TMEM63B, ARID4B, TJP2, SEC14L3, ERBB2, KRT19, OAZ2, DLG1, FBLN5, MAP6, PDLIM2, PLP2, CARMIL1, TEF, BSG, CTSH, ITGB6, NEDD4L, TAPBP, CUX1, PSAT1, DSTN, DPYSL2, NDUFB4, CYSTM1, ZFYVE21, NME3, TMOD3, KRT18, HIPK2, RUSC1, CRYAB, RASSF7, OXR1, MYO1E, RBMS1, VSIG2, KRT7, RNF181, H2AZ2, PSMD8, SLC44A2, DEGS1, BCL2L1, ASS1, AQP5, ARL4C, RAB25, GIPC2, RABGAP1L, MMP14, TRPM6, AGER, CAV1, TMEM59, IL18R1, ANXA8, YPEL5, UNC13D, EFNA1, EXPH5, CDKN1B, RAI14, AGPAT2, IGFBP7, PGAP2, CHMP5, PDPN, LYRM4, LACTB2, ARID1A, GPN3, KRT8, FADS3, DNAJC25, BCOR, ARHGEF26, WNK1, FGFBP1, CAVIN4, SCNN1G, ACOT2, RGCC, NCKAP5, SLC39A4, LSM8, SFTA2, STK36, CREB3, AKAP5, ARHGAP8, ALDH6A1, MSLN, ANXA4, TST, NPNT, DAPK2, TSPAN15, OSTF1, POLG, PMP22, IRF3, CAPN2, IER3, CHCHD10, HES1, ZBTB44, ENTREP1, ITGA3, LAMC2, AP1M2, ERRFI1, MAL2, TINAGL1, COX7A2L, ALCAM, PLEKHB2, PRDX6, PPP1R3B, ING4, MYO1C, TSPAN2, SELENOK, ATXN1, DSP, SEMA3A, SUSD6, WDR45, TMC4, CTPS1, ICAM1, CAVIN2, INPP5B, PRKCZ, QKI, F3, PALS1, MINDY2, SBDS, SELENBP1, NRP2, PXMP4, SLC1A5, ARHGAP44, GATD1, TIMP3, LGALS3, ASAH1, CCDC107, ANO1, PLS1, ANXA1, TMEM37, GTF2I, GRAMD2A, SLC39A8, ZFHX3, DCUN1D1, BRD3, LMO7, BEND7, STARD3, CLDN3, NAV2, PRKAG3, VNN1, CDKN2B, LAMA3, TM9SF3, MUC1, RABAC1, RAB3D, VAMP8, MYO5B, CLDN18, FZD2, SMIM7, HPCAL1, CALM2, MYH9, OSBPL6, ANXA2, TEAD1, SLCO3A1, CTNNA1, MAL, DBNL, DDX47, PINK1, S100A6, ID3, LAMA5, RAB11FIP1, PPIC, HMGN1, LIMS1, RIN2, TCTA, KRAS, RHOF, PPP4R1, PRDX2, ADAM10, TSPAN8, NAXD, PPP2R5A, SNX1, OCLN, FXYD3, ARFGEF2, WARS1, PRSS8, PLEC, EHD2, ARID3B, COL4A3, FBXL6, WWTR1, PRR15L, TSC22D3, PHYH, SPPL3, FRMD6, PARD6B, RHOA, FAM174B, MPP7, NFKBIB, MBNL1, PAFAH1B3, AGRN, SLC16A2, GDE1, EDN3, CAV2, BEND4, VEGFA, TIMP2, RAC1, COL4A4, SYNE2, UBE2B, ANXA3, SEMA3E, AHNAK, HS2ST1, ILF2, BCAM, SLC6A14, GJA1, EMP2, MPRIP, CD9, ARHGEF28, GPRC5A, LIMS2, TOB1, YPEL2, CTDSPL, KGD4, ARIH2, SYPL1, CHP1, WWC2, PTPRF, SLC4A5, PERP

Column: NIHMS1547395-supplement-4.xlsx-lineage_specific_genesets_csv-CILIATED_ME18p5_GENES_LG_LUNGGENS
Caption: 1; complete MSK-IMPACT results including oncogenic mutations in the investigational panel are detailed in **Supplementary Table 3**
Genes (285): ACOX2, GLB1L2, FAM161A, BNIP1, PIM2, DRC2, UTP6, LMTK2, SLC9D1, CCDC181, HSPH1, ILKAP, ACTR8, CCNA1, RMND5B, ADAMTSL4, RHBDD2, TPPP3, CYB561, COG2, CCDC17, ZFP41, HNF1B, CCDC34, PGC, FBXL12, NPHP1, PRMT2, TLE6, RRP7A, ERICH2, B9D1, PISD, PSMD10, TNFRSF12A, PWWP2B, CIRBP, MECR, DPCD, RSPH1, IFT38, KRT8, PREPL, TECPR2, PPP2CB, SPEF2, CIBAR2, MALSU1, MTA3, MYG1, COQ8B, PLD1, FOSB, NELFA, VPS18, DMKN, ANXA8, RGS12, DNAJC15, SLF1, EFCAB10, CFAP263, ASH2L, CETN2, FAM216A, SPATA24, TEN1, E2F4, TTBK2, RSPH9, GNS, LMBRD1, TMEM107, TCIRG1, CFAP126, PLA2G4A, KLHDC9, SPAG8, LRRIQ1, TOP3B, CCDC14, PLEKHB1, CHCHD6, LCA5, TMEM67, TCEA3, DNAJB13, LRRC34, GTF3C6, BPHL, NUDC, DNAL4, SORD, APTX, NSUN7, COX6B2, PACRG, ARMC3, MTHFR, LRGUK, TSPAN1, PFN2, GTPBP8, TEX264, PGPEP1, TEKT1, ATPSCKMT, MCIDAS, ENKUR, WDR54, GRK2, CFAP69, LRRC23, CCDC40, CBY1, FAM120AOS, RALGDS, DCPH1, BCAS1, NHP2, SPATA18, SMOX, DEUP1, WRAP53, TCTN2, TBP, ACYP1, TUBB4B, NUDT11, DHX16, KASH5, TMEM129, KCNJ13, DNAI4, CENPC, ISYNA1, SMIM22, ZMYND10, PIH1D2, HSPA2, CRY2, TEKT4, RAMP1, CEP290, YIF1B, NFS1, CEP83, CADPS2, CCNG1, CATIP, MSRA, MORN5, NIBAN1, PLCB3, LRRC10B, PIGP, BRPF1, FOXJ1, CAPSL, GLB1L, RFX2, ATF3, IFT88, GNB5, DRC11, TRAPPC6A, WDR12, POLE3, ASNSD1, CRTC1, EXOSC5, AAAS, CHCHD10, SMIM3, FBXO36, RIIAD1, DYNLRB2, SERF1A, RANGRF, IFT140, VRK1, BBOF1, TGOLN2, TTC8, ITPKA, MYB, TMEM175, CFAP53, AK7, PHTF1, HSPA4L, MLF1, CBLL1, CFAP70, UBE2Q1, SPAG17, ZC2HC1C, DNAAF4, NME7, TMEM42, SERPINA9, HPGD, TTC36, NADK2, MIEF2, TPGS2, EFHC1, DOCK7, ODAD3, MIF4GD, ENOX2, SLC46A1, RAB23, NUDT18, AK1, TENT4B, C2CD5, POLR3K, CFAP210, NEK1, MORN2, ARVCF, SPAG6, SMC5, LRRC74B, UNC119B, CCDC39, LRRC28, UBXN10, CCDC146, SEC14L3, STAT5A, IFT27, NICN1, NPEPL1, DRC9, CD55, CYP2S1, LRRC51, FHIT, TTI1, CHKA, MNS1, FAM81A, NME5, MAP9, SAXO6, TNN, SKA2, CIMAP1B, HMCN1, PPP1R36, LZTFL1, HMGCLL1, MEIG1, NEK11, WDR93, BAG2, LRRFIP2, IFT22, CIMAP3, SMYD3, TTLL6, ABHD6, TMEM53, CFAP36, OSCP1, SLC25A37, GALK1, KXD1, PPIL6, PARD6A, AGR3, ODF2L, RMDN1, CC2D2A, CENPP, SMIM5, WDR19, SPA17, SYK, TM4SF1, RUVBL1, SPEF1, EFCAB12

Column: NIHMS1547395-supplement-4.xlsx-lineage_specific_genesets_csv-CLUB_ME18p5_GENES_LG_LUNGGENS
Caption: 1; complete MSK-IMPACT results including oncogenic mutations in the investigational panel are detailed in **Supplementary Table 3**
Genes (72): FAM13A, GSTA3, LYPD2, CHAD, UPK3A, MBOAT1, DCXR, GSTA4, SCGB3A2, CXADR, SCGB1A1, MECOM, AIG1, POR, WFDC2, STARD10, ACE2, ASPH, PPM1H, KRT15, MIA, GLT8D1, ATP11A, MGST1, EPCAM, AQP4, ADAM28, NUPR1, MTX2, SFN, MAOB, ACSL1, HP, SERTAD3, MOSPD3, IDE, MGAT3, PGLYRP1, CMTM8, PDRG1, TOM1L1, RARB, COL4A6, USP5, RALA, DIS3L, NOL9, PTPN13, CCKAR, ZFAND1, BSG, ADGRG1, PREP, KRT19, RNF186, CLDN10, LDHB, CAB39, PPDPF, KCNK1, GSTK1, SLC38A1, ZMPSTE24, BEX1, GCSH, SEC22A, RASSF9, CLDN8, TM2D3, LRRC26, PRKAB1, HMGN3

Column: NIHMS1547395-supplement-4.xlsx-lineage_specific_genesets_csv-NE_manually_curated
Caption: 1; complete MSK-IMPACT results including oncogenic mutations in the investigational panel are detailed in **Supplementary Table 3**
Genes (7): CGA, ASCL1, ASH1L, PPIG, DYNLRB1, DDC, CALCA

Column: NIHMS1547395-supplement-4.xlsx-lineage_specific_genesets_csv-LECTIN_KRT5_BASAL_Rock_and_Hogan_PNAS_2009
Caption: 1; complete MSK-IMPACT results including oncogenic mutations in the investigational panel are detailed in **Supplementary Table 3**
Genes (407): DHFR, CLCA2, KRT17, CCL20, COL7A1, MMD, DLC1, FKBP10, CASP12, ELOVL6, ARC, DEFB1, DLL1, EXOC3L2, JAG2, MME, OLFML2A, MCM3, BMP1, SHMT2, TSPAN15, NUF2, CKAP2, COL18A1, EHD2, SH3PXD2B, GPM6B, LOXL4, ZFP36L2, SFRP1, ATP12A, PTPRE, COL4A2, DKK3, FNBP1, BNC1, RFTN1, S100A4, VWA1, LAMA3, ADRB1, SH3GL3, NECTIN1, ANLN, DSC2, PTHLH, EVC2, PM20D1, PCOLCE, GPR85, TNC, NCS1, NTF3, PRC1, DSE, SULF1, NXN, DPYD, FADS2, PARD3, LCAT, BMAL2, STMN1, CHST11, BCL11B, SOSTDC1, APCDD1, ITGB4, MAP6, SATB1, CES5A, EPHB4, LAMA1, SSPN, ITGA3, FXYD4, NUDT4, ASCL2, SLC12A4, KCNH1, LFNG, TGM2, CCDC68, SLCO2A1, GAL3ST4, GGTA1, CBX2, DEPDC7, PAQR5, CLCA1, MYO5A, EGFL6, TGFBR3, SOCS3, GLRB, ARTN, PRR11, LARP6, SCEL, LAMB3, SLC9A9, FERMT3, CCDC88A, DDHD2, CHSY1, IGSF3, ARHGDIB, MPDZ, NFATC4, SLC7A6, DLK2, RBMS3, DHRS1, ZNF318, PDGFC, TUBB6, BARX2, P2RY1, NRXN1, TBX2, GPM6A, CHST12, IGF2, TGFBI, NANOG, MSN, CCNJL, WIPF1, TGFB1I1, VSNL1, RND3, ADGRG2, GP1BB, ARHGAP24, NDRG1, BACH2, DLG2, PAPLN, TPST1, C1QTNF12, APOE, PLSCR4, SLC1A3, TNS1, NGFR, WNT3A, HLF, P3H2, PTN, ICAM1, NRCAM, ABCA1, GPRASP2, HUNK, AMOTL1, HIRA, RHEBL1, KCNIP2, PTGS1, SLC2A9, CALD1, PTCH2, PTPRZ1, IL20RB, WNT9A, ELOVL7, MST1, ARHGAP25, ABTB3, GRIA4, CAVIN3, LRP1, QKI, CDC42EP3, KRT5, DSC3, ETV4, DST, ITM2A, S100A10, APOC1, APOBEC2, KRT31, CHL1, BMP7, KIF11, SPRR2A, PPP2R2C, RFC4, RGS17, GPHA2, GPRC5B, BCL11A, MAOB, FSTL3, RAP2B, MARCKSL1, EDARADD, EGR3, GPR87, S100A8, COQ8A, LYSMD2, GGA2, HYCC1, GPC2, FLRT3, NCAPD2, LGALS7, SLC6A8, SPARC, CDH3, CDON, THBS1, MAN2A2, NFATC2, ICOSLG, EVL, EMP3, MMP16, ASAP2, ADGRG6, IL1R2, CRLF1, PLCXD1, FSCN1, CSF2RA, PSAPL1, CPE, TRIM29, SNCG, COL25A1, PHGDH, TGFB1, LRP4, ARMCX4, SLC47A1, RASA3, WNT5B, KLHL29, PARD6G, ADAMTSL5, LANCL1, PALMD, HIP1, BNIP2, TPM2, ARMCX6, FBN2, CCDC3, IL1RN, FSTL1, GPRASP3, BCAM, UNC5B, EDNRA, PCDHB16, ASIC1, MATN2, RGS10, TTL, TSPAN6, ELOVL4, SCHIP1, AXL, ITGA6, SPIN4, RIPK3, EIF4E3, FMNL2, COL17A1, SYT8, HDGFL3, RDH12, CTSC, ABLIM3, UNC5A, PROCR, IGFBP7, SLCO3A1, ABCG1, CCNB2, SESN1, CAMTA1, CRYM, CPXM2, E2F1, POLE2, PDLIM7, LMO1, PLXDC1, IKZF1, SOX6, GRID2, MAP2K6, AQP3, TNNI2, ACTA2, EEF2K, RCSD1, AJUBA, KANK1, BIRC5, ABI3BP, TIMELESS, ST3GAL2, KLHDC8B, CTNNBIP1, HR, EGFR, SPRY1, IGFBP3, TMEM64, PITPNC1, SHF, GPC1, CD109, STARD5, PLCH2, EFEMP1, CPNE8, ANKRD29, MREG, SH3RF2, MTMR11, AMPD3, RTL3, RHOBTB1, ACKR3, CAV1, CDH2, LTBP4, NPR2, RAB38, AMPH, GDA, PKD2, IPMK, PMCH, TGIF2, IL36R, GFRA1, VAV3, FLRT2, SERPINB5, CDC20, KCTD15, MYC, ARHGAP22, CLDN1, ADGRL3, PDK4, ZFP28, NOTCH1, NIPA1, CD80, GJB5, ENPP1, TRIB1, GGT5, KIF23, MARCKS, CAPG, ZDHHC15, PMEPA1, FBLN1, COL16A1, THBS3, PCDH19, FHOD3, RPS6KA6, GFOD1, CCDC136, HIPK3, ORAI2, REEP4, FOXO1, SORCS2, TMEM59L, RAPH1, FOSL1, DUSP7, ST6GALNAC2, CDH13, FLNA, HTRA1, MTHFD1, PCDH1, RAD51B, TRIM59, PDZD2, PCDH18, TPBG, PTPN14, PRIM1, RNASE4, KRT14, PROM2, CACNA2D1, SNAI2, KIF18A, PDXP, AFF3, FADS1, EFNA3, TMIGD1, BUB1B

Column: NIHMS1547395-supplement-4.xlsx-lineage_specific_genesets_csv-AEP_MORRISEY_2FC_Zacharias_and_Morrisey_Nature_2018; NIHMS1547395-supplement-5.xlsx-Gene_Signatures_Fig_3_5_ED8-AEP_MORRISEY_2FC
Caption: 1; complete MSK-IMPACT results including oncogenic mutations in the investigational panel are detailed in **Supplementary Table 3**
Genes (295): ID1, PXMP4, IFT57, STXBP1, NCKAP1, ADGRD1, TSPAN12, ODAM, LAD1, PRKCZ, GKN2, CRB3, ATP13A4, PPP1R9A, CAV1, MAL2, PTPRD, LMO7, SLC44A3, RND1, GRB7, GATA6, SH2D4A, PARD6B, SFTPC, FAM20A, C1orf210, TM4SF1, CEACAM5, ST3GAL5, ELF5, CHI3L2, RNF145, SLC25A23, SULT1A2, FXYD3, MYO1B, F3, TM7SF2, GPRC5C, GPD1L, MSLN, NR1D1, RNF43, MUC21, WFDC12, PON3, SLC39A8, MAPT, SUSD2, DUOX1, PLLP, LRATD2, MFSD2A, IL20RA, DDAH1, LNX2, AMOTL2, ANKRD65, PDZK1IP1, FERMT2, KRT18, MTUS1, MAOA, PTPN13, CXCL17, CA12, BMP2, FMO5, SELENOP, YAP1, GSTA4, NPR1, AHCYL2, PDIA5, TECTA, LRRC36, KRT8, TBCEL, CNN3, NFIX, SORCS2, LSR, C4A, BEX2, ARSJ, PCDH1, CTTN, EPHA1, KLF5, NBPF3, DLC1, EPCAM, RGS16, RAB25, TFPI, MYO5C, C1orf116, PGC, HSD17B6, MALL, HIP1R, SLC25A4, PRSS8, COL12A1, TEF, TANC1, LGALSL, LAMP3, PLA2G1B, MUC1, CTNNBIP1, PTK7, SFN, PRR15L, TMPRSS2, EFNA1, CKB, S100A2, VSIG2, ERBB3, SMPDL3B, ELF3, ASS1, PMM1, SNX25, LDLR, SHE, TMEM125, ANKRD29, KCNS3, SGPP2, GTF2IRD1, ESRP2, SCNN1A, NAPSA, CHI3L1, EVPL, CDH3, FNBP1L, TCIM, PARM1, VSIG10, RHOBTB2, MECOM, NEO1, SFTPA1, DUOXA1, NPNT, LIPH, PATJ, SLC46A2, LURAP1L, ADGRF5, HNF1B, C4BPA, C14orf132, AP1M2, C1R, CFI, CLIC5, ARHGAP29, CREB3L1, ABCA3, SMARCA1, ADGRA3, ESRP1, PPARGC1A, HOPX, EFNB2, CYBRD1, CLDN18, ALOX15B, MAP3K13, GPC4, VEPH1, ALS2CL, SLC22A31, CRTAC1, SEZ6L2, NNMT, DHCR24, AGTR2, USP54, PID1, CGN, CEP70, PLS3, PLS1, ARMC9, SEMA3B, AQP4, POPDC3, SLAIN1, CCN1, FZD6, C16orf89, SCEL, EFEMP1, AARD, SLC22A3, CHIA, DAPK2, RNF128, SELENBP1, OSMR, MYBPHL, FGFR1, GPRC5A, LHFPL3, ITGB6, ATP2C2, MMP28, TTC39A, BCL2L15, C3, BEX3, NEBL, EPS8, PCP4L1, MAGI3, FOLR1, AXIN2, PON2, CTSE, SDC1, AMMECR1, BNIP3, LIMCH1, MET, CDS1, SFTPD, RIMS4, TMEM97, RAB3IP, AK1, FADS2, DOK4, PPA1, DSG2, SMAGP, OCLN, IGFBP4, COBLL1, MMP7, TACC2, LPCAT1, DPP4, RAI2, VWA2, RAB17, FGFR2, SQLE, NAB2, RASEF, ADAMTS1, PEG10, SYTL5, EMP2, CDC42EP1, KANK2, CFTR, AMN, SFTA2, PEBP4, CIT, CADM1, SPNS2, GGTLC1, LAPTM4B, SEC14L6, LRIG3, CDH1, GPRIN2, S100A14, LMO3, FLRT3, PARD3, LRP5, NR3C2, SDR16C5, ABLIM1, PDPN, SLC6A14, MBIP, SLC34A2, RNF180, SH3D19, KRT7, CDC50B, PKP3, MYH14, MYC, NTN4, RAB40C

Column: NIHMS1547395-supplement-4.xlsx-lineage_specific_genesets_csv-MUCINOUS_manually_curated
Caption: 1; complete MSK-IMPACT results including oncogenic mutations in the investigational panel are detailed in **Supplementary Table 3**
Genes (17): ADGRE2, MUC1, MUC20, TFF3, MUC15, MUC12, MUC2, GCNT3, MUC6, MUC13, MUC4, MUC16, TFF1, MUCL1, MUC5B, AGR2, PARM1

Column: NIHMS1547395-supplement-5.xlsx-Gene_Signatures_ED_Fig_1h-EPITHELIAL
Caption: DEGs per Phenograph cluster ranked according to padj and fold change are ranked in **Supplementary Table 4**
Genes (13): CDH1, CLDN7, CDH5, CLDN2, CLDN15, CLDN10, CLDN9, CLDN4, CLDN22, CLDN12, CLDN1, CLDN23, CLDN3

Column: NIHMS1547395-supplement-5.xlsx-Gene_Signatures_ED_Fig_1h-MESENCHYAL
Caption: DEGs per Phenograph cluster ranked according to padj and fold change are ranked in **Supplementary Table 4**
Genes (10): ZEB1, CDH2, ZEB2, FOXC2, VIM, SNAI1, FN1, LEF1, SNAI2, TWIST1

Column: NIHMS1547395-supplement-5.xlsx-Gene_Signatures_ED_Fig_1h-MAST
Caption: DEGs per Phenograph cluster ranked according to padj and fold change are ranked in **Supplementary Table 4**
Genes (6): ENPP3, CMA1, MS4A2, TPSB2, TPSAB1, KIT

Column: NIHMS1547395-supplement-5.xlsx-Gene_Signatures_ED_Fig_1h-MONOCYTIC
Caption: DEGs per Phenograph cluster ranked according to padj and fold change are ranked in **Supplementary Table 4**
Genes (15): ITGAM, CD68, HLA-DRB5, ACTA1, ACTN2, FCGR3A, HLA-DRB4, HLA-DRB3, HLA-DRB1, CD14, MYL2, ITGAX, MYH2, CD33, HLA-DRA

Column: NIHMS1547395-supplement-5.xlsx-Gene_Signatures_ED_Fig_1h-MACROPHAGE_M1
Caption: DEGs per Phenograph cluster ranked according to padj and fold change are ranked in **Supplementary Table 4**
Genes (22): CD86, KYNU, IDO1, PTPRC, CSF1R, IL1A, MARCO, CXCL10, CD80, FCGR1A, CXCL11, CCR7, TNF, CCL5, CD14, IRF5, IL6, CD68, IL1B, IRF1, CD40, CXCL9

Column: NIHMS1547395-supplement-5.xlsx-Gene_Signatures_ED_Fig_1h-MACROPHAGE_M2
Caption: DEGs per Phenograph cluster ranked according to padj and fold change are ranked in **Supplementary Table 4**
Genes (49): VEGFB, CCL20, CTSD, MARCO, CLEC7A, FASLG, CSF1R, CD274, VEGFA, CCL13, CD276, MRC1, VEGFD, FN1, EGF, LYVE1, IL1R2, ARG1, CTSA, CCL18, TNFSF8, VTCN1, VEGFC, CD68, FCER2, CD14, TGFB1, CCL22, CCL17, PDCD1LG2, MMP9, TNFSF12, TGFB3, CTSB, MSR1, CCL24, IL4R, CD163, CCL4, IL1RN, PTPRC, TGFB2, WNT7B, IL10, IRF4, ARG2, CD200R1, MMP19, MMP14
